Paper: PMC13473850
Source: Rummagene, which extracts columns of genes from supplementary tables. Genes are given as human symbols even where the study used another organism, and not in the table's order.

Column: CPT-9999-0-s002.pdf-16-Target_Gene
Genes (24): ABCB1 ABCB11 ABCC2 ABCC3 ABCC4 ABCG2 BAAT CYP1A2 CYP27A1 CYP2C19 CYP2C9 CYP3A4 CYP7A1 CYP8B1 SLC10A1 SLC22A1 SLC22A7 SLC22A9 SLC27A5 SLC51A SLC51B SLCO1B1 SLCO1B3 SLCO2B1

Column: CPT-9999-0-s002.pdf-18-Unnamed_0
Genes (13): CYP1A2 CYP2B6 CYP3A4 CYP3A5 SLCO1B1 SLCO1B3 SLCO2B1 UGT1A1 UGT1A4 UGT1A6 UGT1A9 UGT2B4 UGT2B7

Column: CPT-9999-0-s002.pdf-21-UGT2B10
Genes (8): CYP2C19 CYP2C8 CYP2C9 CYP2D6 CYP2E1 SULT2A1 UGT2B15 UGT2B17

Column: CPT-9999-0-s001.xlsx-Fig_1-Unnamed_0
Genes (29): ABCB11 ABCC3 ABCC4 CYP1A2 CYP2B6 CYP2C19 CYP2C8 CYP2C9 CYP2E1 CYP3A4 CYP3A5 SLC10A1 SLC22A7 SLC22A9 SLC51A SLC51B SLCO1B1 SLCO1B3 SLCO2B1 SULT2A1 UGT1A1 UGT1A4 UGT1A6 UGT1A9 UGT2B10 UGT2B15 UGT2B17 UGT2B4 UGT2B7

Column: CPT-9999-0-s001.xlsx-Fig_3-Unnamed_0
Genes (5): CYP1A2 CYP2C19 CYP2C9 CYP2D6 CYP3A4

Column: CPT-9999-0-s001.xlsx-Fig_5-Unnamed_0
Genes (5): BAAT CYP27A1 CYP7A1 CYP8B1 SLC27A5

Column: CPT-9999-0-s001.xlsx-mRNA_Fold-Change-Target_Name
Genes (25): ABCB1 ABCB11 ABCC2 ABCC3 ABCC4 ABCG2 BAAT CYP1A2 CYP27A1 CYP2C19 CYP2C9 CYP2D6 CYP3A4 CYP7A1 CYP8B1 SLC10A1 SLC22A1 SLC22A7 SLC22A9 SLC27A5 SLC51A SLC51B SLCO1B1 SLCO1B3 SLCO2B1
